Source: Rummagene, which extracts columns of genes from supplementary tables. Genes are given as human symbols even where the study used another organism, and not in the table's order.

Genes (729): ABCB5, ABCC3, ABCD2, ABHD4, ADA, ADAM28, ADAM8, ADAMTSL1, ADAP2, ADAT1, ADGRF1, ADORA3, AFMID, AHCY, AHR, AIFM2, AKR1B15, ALAD, ALDH1B1, ALDOA, ALG3, ANHX, ANKH, ANKRD22, ANKRD44, AOAH, AOPEP, AP1G2, APLP2, APOBEC3C, APOBEC3G, ARHGAP11B, ARHGAP31, ARL4C, ARL6IP4, ARL8A, ARSD, ASAH2B, ASPH, ATF6B, ATG16L1, ATG9B, ATMIN, ATP2A2, ATP6V0D2, ATP6V1A, ATXN7, AUNIP, B3GALNT2, B3GNT3, BACE2, BBX, BCAR3, BCL2L1, BCL2L11, BCL2L14, BCR, BDKRB1, BIRC3, BIRC5, BIRC6, BLNK, BMAL2, BMP7, BST2, BTG2, BTLA, BUB1, BUB1B, C3, C4A, CALB1, CALHM6, CALM3, CALR, CAMK2D, CASK, CBFB, CBR3, CCDC134, CCL13, CCL19, CCL2, CCL3, CCL3L1, CCL8, CCNA2, CCNB1, CCNB2, CCNJL, CCR1, CCR2, CCT3, CD14, CD151, CD1A, CD1E, CD2, CD200R1, CD27, CD28, CD38, CD3G, CD48, CD68, CD7, CD74, CD79A, CD79B, CD80, CD82, CD86, CD8B, CD96, CDC25C, CDC42SE2, CDC45, CDC6, CDCA2, CDCA3, CDCA4, CDCP1, CDK1, CDKN3, CENPM, CENPU, CEP350, CEP55, CERS6, CFB, CHEK1, CHIT1, CHRM4, CHRNA1, CHST15, CKAP4, CLDN1, CLEC11A, CLN6, CLNK, CMKLR1, CMTM7, CNDP2, COPG1, CORO1B, COXFA4L3, CR2, CRABP2, CRTAM, CSF1R, CSF2, CSF2RA, CSTB, CSTF3, CTHRC1, CTLA4, CTNS, CTSB, CTSE, CXCL10, CXCL11, CXCL13, CXCL14, CXCL8, CXCL9, CYP27B1, CYP2C9, DAB2, DAP, DAPP1, DBNL, DCANP1, DCLK1, DENND2D, DEPDC1B, DERL3, DESI1, DGKA, DGKZ, DIS3L, DISC1, DKK4, DLG3, DLGAP5, DNAH14, DNAJC3, DNAJC5B, DNASE2, DNMT1, DPAGT1, DPEP1, DPP4, DPP6, DUSP10, DUSP4, DUSP5, DYRK1A, DYSF, EBI3, ECE1, ECE2, EDN2, EED, EGFR, EGLN3, EHBP1, EHD4, EIF2B3, EIF4ENIF1, ELAC2, ELK4, EMB, EMC9, ENTPD1, ENTR1, EP300, EPHX1, EPSTI1, ERC1, ERO1A, ESR2, ESYT1, ETFB, ETNK1, ETV6, EXOC3L2, F13A1, FAF2, FAM20A, FAM20B, FAM20C, FAM78A, FARSA, FBXO32, FDCSP, FGFBP1, FGG, FGL2, FICD, FKBP11, FKBP4, FNBP1, FNDC3A, FOXN2, FPR3, FUCA1, GABPB1, GABRB2, GADD45B, GALM, GAPDH, GBA1, GBP5, GCM1, GDF15, GFRA3, GFUS, GGA1, GH1, GJB6, GMPPA, GNA15, GNAI2, GNL3L, GNPDA1, GNS, GPI, GPNMB, GPR141, GPR174, GPR18, GPR183, GPR19, GPT2, GRAMD1A, GRB10, GRK3, GSDMB, GZMK, H1-3, H1-4, H2AC13, H2AC14, H2AC15, H2AC16, H2AC17, H2AC7, H2BC13, H2BC18, H2BC9, H3C13, H3C15, H4C2, HAMP, HERC2, HES1, HES6, HHIPL2, HIF1A, HLA-DOB, HM13, HOOK3, HPCAL1, HPSE, HS3ST2, HSD3B1, HSPA1B, HTRA4, ICOS, IDH1, IDH2, IDO1, IER3, IFITM1, IFNG, IGFBP3, IGSF6, IKBKB, IKBKE, IKZF1, IL10, IL1B, IL1RAP, IL21, IL22RA2, INPP4A, INSM1, INSM2, INSYN2A, INTS15, IQGAP2, IRAK1, IREB2, IRF1, IRF2, IRX3, ITGA3, ITGB7, ITM2C, KARS1, KCNMB1, KCNN4, KCTD13, KCTD14, KDELR2, KDM7A, KIAA1217, KIF11, KIF26B, KIF2C, KLHL2, KLHL6, KLK15, KNL1, KPNA2, KRT16, LAG3, LAMP2, LAMP5, LCK, LCN2, LDHA, LEMD1, LGALS2, LGALS9, LGMN, LHX6, LILRB2, LIMS1, LMAN1, LMLN, LPAR2, LRP8, LRRC39, LRRC59, LRRFIP1, LSM12, LTB, LTBP4, LY6E, LY9, LYN, LYRM7, MACROH2A1, MAD2L1, MAGED1, MAGT1, MAMLD1, MAMSTR, MAN1C1, MAP2K3, MAPK13, MARCKSL1, MAST4, MCCC2, MCHR2, MCM10, MCRIP2, MECP2, MED27, METRNL, METTL1, MGAT4A, MGLL, MILR1, MLEC, MMP12, MMP15, MND1, MOB1A, MPZL1, MR1, MS4A1, MUTYH, MX1, MYO1E, MYO7A, MZB1, NABP1, NADK, NAGA, NAIP, NCAPG, NCBP2, NCEH1, NDRG3, NDUFV1, NEK2, NEU1, NFIC, NFKBIE, NINJ1, NINJ2, NKIRAS2, NME1, NOLC1, NOP9, NPL, NQO1, NR1I3, NRAS, NRIP3, NRP2, NUDT3, NUF2, NUMB, NUP62, NUSAP1, OAS2, OAS3, OGDH, OIP5, OR52I2, ORAI3, ORM1, OS9, OSBPL3, OTULIN, P2RY2, P3H1, P4HB, PABIR2, PAICS, PAK1, PARM1, PARP1, PATL1, PBK, PCCB, PCGF3, PCLAF, PCP4, PDE9A, PDZD8, PDZK1IP1, PI3, PIF1, PIGA, PIGT, PIK3IP1, PIM3, PIMREG, PIP4K2C, PKIB, PLA2G7, PLAU, PLD4, PLEK, PLEK2, PLEKHB2, PLXNC1, PMAIP1, PMEPA1, PMFBP1, PMM2, POLDIP3, PPFIA1, PPP1CA, PPP1R12B, PPP1R1B, PPP3R1, PPP4C, PRC1, PRCC, PRCP, PRG2, PRKAB1, PRKACA, PRKCB, PROM2, PRPF40B, PRR14L, PRRC1, PRRC2C, PRRG1, PSAP, PSAT1, PTPDC1, PTPN18, PTPRO, PWP2, RAB20, RAB33A, RAB42, RAD51, RAD51AP1, RAD51B, RAI1, RANGAP1, RASL10A, RASL11A, RBBP5, RBL2, RCC1, RDM1, RHOD, RHOH, RHOV, RNASE6, RNASE9, RNF123, RNF175, RNF19B, RNF207, RNF216, RNF24, RPL28, RPP40, RRBP1, RRM2, RRP9, RUNDC3A, RUNX1, RUNX2, RYK, S100A16, S100B, SACK1D, SAP25, SASH3, SCAMP3, SCARA3, SCNN1G, SCTR, SDS, SEC24A, SELE, SELL, SEMA4B, SEPTIN6, SERPINA5, SESN2, SEZ6L2, SF1, SFN, SFXN1, SGO1, SGPL1, SGPP2, SH2D1A, SH2D2A, SH2D3C, SH3KBP1, SHCBP1, SIGLEC10, SIRPG, SIRT2, SKA3, SKP1, SLAMF6, SLAMF7, SLC16A1, SLC22A31, SLC23A2, SLC29A1, SLC2A1, SLC2A3, SLC2A5, SLC30A1, SLC37A2, SLC39A11, SLC39A14, SLC41A2, SLC43A3, SLC46A1, SLC50A1, SLC6A14, SLC6A9, SMOX, SNAI3, SND1, SNX20, SNX9, SOD2, SP110, SPANXN2, SPC25, SPDEF, SPINT1, SPOPL, SPP1, SPTBN4, SRD5A1, SRD5A3, SRM, SRPRB, SRRT, SSTR2, STAT1, STEAP1, STEAP1B, STEAP2, STIL, STRIP2, STS, SULT1C2, SYCE2, TACC3, TAF10, TAGAP, TANK, TAPBP, TBC1D22A, TBX1, TCF15, TCF20, TCN2, TEX35, TFRC, TIGIT, TIMP1, TLK1, TLR10, TM4SF19, TMBIM6, TMC6, TMCC1, TMEM106B, TMEM156, TMEM165, TMEM171, TMEM176B, TMEM37, TMEM51, TMEM87B, TMPO, TMPRSS4, TMT1B, TMUB2, TNFAIP8, TNFRSF10B, TNFRSF18, TNFSF13B, TNFSF14, TOM1, TOP2A, TP53INP1, TPD52L2, TPX2, TRAF2, TRAF3, TRIM14, TRMT1, TSC1, TSPAN14, TXNDC5, TYMS, UBALD2, UBD, UBE2C, UBE2D1, UBE2T, UBR4, UBTF, UCK2, UHMK1, USP20, USP47, UTS2, VAC14, VANGL1, VCAM1, VCP, VEGFA, VPS53, WAPL, WDR1, WIPF3, WSB1, XAGE1A, XRN1, YBX1, YIPF3, ZAN, ZC3H4, ZCCHC3, ZDHHC23, ZEB2, ZFX, ZMAT3, ZNF212, ZNF219, ZNF236, ZNF428, ZNF57, ZNF710, ZNF771, ZSCAN1, ZWINT
Column: 41419_2021_4304_MOESM8_ESM.xls-up_Cancer_vs_PreC-Unnamed_8
Caption: between 3 pairs of LUAD tissues in stage I and corresponding adjacent normal tissues. 1**2**  Supplementary Table 2

Genes (724): AAMDC, ABCB1, ABCD3, ABHD1, ABHD5, ACADL, ACOT6, ACSM2A, ACSM2B, ADAMTSL3, ADARB1, ADGRL2, ADH1A, ADRB1, ADRB2, AGBL3, AGER, AGRP, AGTPBP1, AHI1, AIF1L, AK7, AK9, AKAP14, AKAP5, AKNAD1, ALOX5AP, AMIGO2, ANGPT1, ANGPTL1, ANGPTL5, ANKRD20A1, ANKRD28, ANKRD29, ANKRD35, ANKS1B, ANOS1, ANTXR1, ANXA3, ANXA8L1, APOBEC4, APOD, ARHGAP21, ARL4A, ARMC2, ARMC3, ARMCX1, ART4, ASMT, ASPA, ASPRV1, ASTN1, ATF7IP2, ATP5PF, B3GALNT1, BDNF, BEND5, BMP5, BMPER, BPIFB1, BTNL8, C11orf16, C14orf132, C19orf33, C1QTNF7, C1orf141, C1orf198, C1orf87, C22orf15, C8orf48, CA3, CA4, CA8, CABCOCO1, CALCRL, CAMK2N1, CAMP, CAPNS2, CARD8, CATSPERD, CATSPERT, CAV1, CAVIN1, CAVIN2, CCDC181, CCDC184, CCDC190, CCDC38, CCDC50, CCDC74A, CCDC8, CCDC89, CCIN, CCL15, CCN2, CD36, CD58, CDH13, CDH19, CDH26, CDKL3, CDKL5, CDKN1C, CDKN2C, CDO1, CEACAM5, CEACAM6, CEACAM8, CEP126, CERS1, CES1, CFAP107, CFAP126, CFAP141, CFAP144, CFAP157, CFAP184, CFAP206, CFAP210, CFAP251, CFAP276, CFAP299, CFAP300, CFAP43, CFAP47, CFAP52, CFAP53, CFAP58, CFAP61, CFAP73, CFAP90, CFAP91, CFAP95, CFAP96, CFH, CFHR3, CHCT1, CHRDL1, CHRFAM7A, CHRM3, CHST9, CIBAR2, CIMAP3, CIMIP5, CITED4, CLDN18, CLDN8, CLDND2, CLEC12A, CLEC12B, CLEC14A, CLEC1A, CLEC3B, CLIC3, CLXN, CNTN4, CNTNAP3B, COL13A1, COL18A1, COL4A5, COL6A5, COQ10A, CORIN, COX18, COX7A1, CPA3, CPED1, CPNE2, CREB3L3, CRIP1, CRIP2, CRISP2, CRYAB, CRYZL1, CSH1, CSRP2, CST6, CTXN2, CXXC4, CXorf58, CYB5R2, CYP2B6, CYP4V2, CYP4Z1, CYP51A1, DAPK2, DAW1, DCDC2, DCN, DGKG, DHRS12, DIRAS3, DKK2, DMGDH, DNAAF1, DNAAF4, DNAAF6, DNAH6, DNAI1, DNAI4, DNAJB4, DNAJC18, DOK6, DPT, DPY19L2, DRC1, DRC2, DRC3, DTNA, DYDC1, DYDC2, DYNC2LI1, DYNLRB2, DYNLT2B, DYNLT5, ECT2L, EDDM3B, EDNRB, EEF1AKMT1, EEIG2, EFHB, EID2B, EIF2S2, EIF4G1, ELOB, EMCN, EMP2, ENKUR, ENTREP1, EPB41L2, EPHA5, EPPIN, ERG, ERICH5, EXOC6, EYA4, F10, FABP1, FABP12, FABP4, FABP6, FAM110B, FAM131A, FAM133A, FAM13C, FAM162B, FAM184A, FAM216B, FAM221A, FAM229B, FANCF, FANK1, FAXC, FBLN1, FBXO15, FCN3, FERMT2, FEZ1, FGF10, FGFBP2, FGFR2, FHAD1, FHL1, FIBIN, FIGLA, FILIP1, FILIP1L, FKBP1B, FMO2, FN1, FOLH1, FOXF2, FRAS1, FREM1, FREM3, FRMD7, FRMPD2, FST, FXYD1, FXYD3, FYB2, FZD10, FZD2, FZD9, GAB2, GAGE2B, GAGE2C, GALNT13, GARIN4, GIPC2, GJA1, GJB7, GJC1, GKAP1, GKN2, GLIPR1L2, GLRB, GNG11, GNRH1, GOLGA6L9, GOLGA8A, GOLGA8B, GPC3, GPM6A, GPM6B, GPR152, GPR62, GPRASP1, GRIA1, GRK5, GRP, GSPT2, GSTT2, GTF2A1L, GTF2IRD2B, H3-3B, HBB, HBD, HBE1, HBG2, HCAR2, HCAR3, HCRTR2, HDAC10, HIGD1B, HNRNPA0, HOATZ, HOMER1, HOXA2, HOXD8, HPGDS, HRCT1, HSD17B13, HSD17B3, HSD17B6, HSF2, HSFX1, HSFY2, HYAL1, HYKK, ICAM4, IDI1, IDS, IFNA5, IFT56, IFTAP, IGFBP6, IL18R1, IL3, IL33R, IL5RA, INMT, INPP1, IP6K3, IQUB, IRAK1BP1, ITGA8, ITIH5, IZUMO4, JAKMIP2, JAM2, JHY, JUN, KALRN, KANK3, KATNAL2, KATNBL1, KCNA1, KCNA3, KCNA5, KCNN2, KCNRG, KCTD11, KCTD3, KHDRBS2, KIR2DL3, KLHL32, KLHL4, KLHL41, KLK12, KLRF1, KRABD4, KTN1, LAMA2, LCA5L, LEPR, LGR5, LGSN, LHFPL6, LIN7A, LMCD1, LMO7, LPL, LRFN5, LRP2BP, LRRC10B, LRRC18, LRRC23, LRRC34, LRRC3B, LRRC46, LRRN3, LRTOMT, LSAMP, LY6K, LYVE1, MAB21L1, MAGEE1, MAGEH1, MAGI3, MAL, MAMDC2, MAOB, MAP2, MAP6, MARK1, MARK3, MATN3, MCEMP1, MDH1B, MEIS1, MFSD6L, MGRN1, MKX, MME, MMP27, MNS1, MORN5, MROH9, MS4A8, MSH4, MSR1, MTERF2, MUSTN1, MYB, MYCBPAP, MYCT1, MYEF2, MYH9, MYL6, MYLK, MYOT, MYOZ1, MYZAP, NAA16, NAALAD2, NAP1L5, NAV2, NCALD, NCKAP5, NDN, NEDD4L, NELL2, NEXN, NIM1K, NINL, NMB, NOSTRIN, NOVA1, NPNT, NR2C1, NRG4, NTF4, NTNG1, NTRK2, NTRK3, NTS, NUDT10, NUS1, NXNL2, ODAD4, OLFML1, OLR1, OMD, OR2A1, OR6N1, ORC3, OSCP1, OTC, OTUD1, OXCT2, OXGR1, P2RY1, PA2G4, PABPC4L, PACRG, PAFAH1B2, PAGE1, PCDH10, PCDH15, PCDHB10, PCDHB13, PCDHB14, PCDHB15, PCDHB16, PCOLCE2, PDE5A, PDLIM3, PEX39, PF4, PF4V1, PHB1, PHETA2, PHF10, PIERCE1, PIH1D2, PINLYP, PIP, PIP5K1B, PKDREJ, PKIA, PKP2, PLAC8, PLCB4, PLCG1, PLCXD2, PLEKHH2, PLEKHS1, PLN, PNMA8A, PPARG, PPBP, PPIL6, PPP1R14A, PPP1R36, PPP1R37, PPP1R42, PPP2R3B, PROM1, PRRC2A, PRSS12, PRSS21, PTGER3, PTGFR, PTHLH, PTPN21, PTPRB, PTPRM, PTPRQ, PURG, QRFPR, RABL2A, RADX, RAMP2, RARS2, RASA4, RBP7, RELN, REP15, RFTN2, RFX3, RGCC, RGS13, RGS22, RGS9BP, RHEX, RHOJ, RIBC1, RIBC2, ROR1, RPGR, RSPH1, RSPH14, RSPH4A, RSPH9, RSPO3, RTKN2, RUNDC3B, SANBR, SASH1, SATB1, SAXO2, SCARA3, SCGB1A1, SCIN, SCN7A, SCRG1, SECISBP2L, SEPTIN11, SERF1A, SERF1B, SERP2, SERPINB3, SERPINI2, SERTM1, SGCB, SGCD, SGCE, SGCG, SH2D1B, SH3BGR, SH3D19, SH3GL3, SLC19A3, SLC1A1, SLC22A4, SLC25A27, SLC2A12, SLC35G3, SLC38A2, SLC39A8, SLC46A2, SLC5A7, SLC6A4, SLC8A3, SLCO1A2, SLCO2A1, SLITRK6, SNCAIP, SNTN, SNX25, SNX7, SOWAHA, SPACA4, SPACA9, SPAG16, SPAM1, SPARCL1, SPATA17, SPATA18, SPATA25, SPATA33, SPDYE1, SPDYE3, SPDYE6, SPEF2, SPIN4, SPINK5, SPMIP6, SPRYD7, SRPX, ST6GALNAC2, ST6GALNAC5, STAC, STARD13, STK33, STOML3, STPG1, STX19, STXBP6, SULT1C4, SUN1, SYCP2, SYNC, SYNPO2, TAF8, TBC1D2B, TBCEL, TBCK, TCEAL7, TCIM, TDRD6, TEKT1, TEKT2, TEKT3, TF, TFF3, THSD1, TMED6, TMEFF2, TMEM100, TMEM190, TMEM204, TMEM232, TMEM74B, TMLHE, TMOD4, TMSB15A, TNNC1, TNNT1, TNNT3, TPPP3, TRAM1L1, TREM1, TRHDE, TRIM36, TRIM49D1, TRIM65, TRPC6, TSGA10, TSPAN19, TSPYL4, TSTD3P, TTC29, TTLL11, TTLL7, TUSC1, TUSC3, UBASH3B, UGT2B10, UGT2B7, UQCC5, USP53, VCF2, VEGFD, VIT, VLDLR, VMO1, VSIG10, VWC2, WDR19, WDR54, WFDC1, WFDC12, WFDC6, WIF1, WNT7A, XG, ZBBX, ZBED2, ZBTB37, ZCCHC13, ZFP2, ZMYND10, ZNF273, ZNF300, ZNF33A, ZNF418, ZNF492, ZNF596, ZNF605, ZNF607, ZNF677, ZXDA
Column: 41419_2021_4304_MOESM8_ESM.xls-down_Cancer_vs_PreC-Unnamed_8
Caption: between 3 pairs of LUAD tissues in stage I and corresponding adjacent normal tissues. 1**2**  Supplementary Table 2

Genes (155): AFAP1, AKAP13, AKAP3, AKNA, ALG3, APOBEC3G, ARFRP1, ARHGAP22, ATOX1, ATP6V0D2, ATP6V1B2, BCAT1, BCL11A, BLNK, C1RL, CADM3, CBX5, CD48, CDH18, CDKN2B, CFAP61, CHIT1, CLDN10, CMIP, COXFA4L3, CPT1B, CSNK1A1, D2HGDH, DEDD2, DENND5B, DESI2, DOCK7, DPP4, DTNB, DYNC1H1, EFNA1, EMC3, ETV7, FAM151B, FAM193A, FOXK2, FXYD6, FXYD6-FXYD2, GGTLC2, GK, GRK6, HCFC1, HELLS, HIF1A, HLA-DQB1, HNRNPM, IKBKB, IKZF4, IL6, ITPR1, KCNC2, KCNRG, KIF20B, KLHL42, L3MBTL4, LDHA, LDLRAD4, LHX1, LMF1, LRP8, LYN, MACROH2A1, MAMDC2, MAP7, MARCKSL1, MAZ, MUC20, MXD1, NABP1, NEK6, NNT, NOL4L, NUCB1, OSBPL10, P2RX4, P2RX7, PAGR1, PCED1B, PDK1, PEDS1-UBE2V1, PELO, PITPNA, PLCXD1, PLEKHB2, PRAME, PRRT2, PXT1, RASGRF1, RBM38, RCCD1, RGL4, RHEX, RNF139, RNF43, ROR1, RPS6KB2, RREB1, RUNX1, RUNX2, SELL, SERF1A, SERF1B, SKAP1, SLC12A5, SLC16A12, SLC25A27, SLC25A37, SLC3A2, SLC45A4, SLC9A5, SLX1A, SLX1B, SMG6, SMN1, SMN2, SRGN, STAM, STEAP1B, STX18, SULT1A3, SULT1A4, SUPT4H1, SYT15, SYT9, TBC1D14, TDRD6, TMCC2, TNFRSF10A, TNFRSF6B, TOPORS, TP53, TPD52L2, TRIM13, TTC39C, TTN, TUBGCP2, TXNRD1, UBE2V1, VSTM2A, VWA5B2, WDFY4, WDR26, WRAP53, XIAP, XYLT1, ZBTB37, ZGPAT, ZNF280A, ZNF280B, ZNF511
Column: 41419_2021_4304_MOESM7_ESM.xls-up_Cancer_vs_PreC-Unnamed_18
Caption: between 3 pairs of LUAD tissues in stage I and corresponding adjacent normal tissues. **1**  Supplementary Table 1

Genes (561): A2M, ACAT2, ACBD3, ACKR3, ACKR5, ACSM5, ACSM6, ADAM29, ADAMTS17, ADAMTS9, ADCY6, ADGRD1, ADH1A, ADH4, ADH6, ADIPOQ, AFF3, AGAP1, AGK, AHI1, AK2, AKT3, ALDH1L1, AMACR, ANKRD11, ANKRD18A, ANKRD36B, ANKRD44, ANXA2R, ANXA5, APBB1, APBB2, AQP4, ARHGAP15, ARHGAP5, ARHGEF26, ARHGEF33, ARHGEF35, ARHGEF5, ARIH2, ARMCX4, AS3MT, ASCC3, ASIC2, ATOSA, ATP2B1, BAALC, BACE1, BANP, BAZ1A, BCL7C, BDNF, BHLHE40, BID, BMP2K, BOLA3, BORCS7, BRD3, BRMS1L, BTG4, BTNL2, C10orf67, C17orf75, C1QTNF3, C3orf38, CABYR, CAPRIN2, CASTOR2, CATIP, CAV2, CCDC13, CCDC178, CCDC60, CCDC85A, CCDC85C, CCN2, CD109, CD164, CD24, CD58, CDC20, CDK13, CEBPZ, CEP83, CERS3, CFL2, CHL1, CHLSN, CHRM1, CHST2, CHST9, CKAP4, CLASP1, CLCF1, CLIC5, CLSTN2, CLXN, CMTM8, CNN3, COA6, COL6A2, COX11, CRHR1, CTAGE4, CYP17A1, CYP26C1, CYP2U1, CYYR1, DAAM2, DCUN1D1, DCXR, DDOST, DENND11, DENND6A, DHDDS, DHX29, DHX35, DICER1, DIPK1B, DLG2, DLG5, DMAC2L, DMTF1, DMXL1, DMXL2, DPH5, DPH6, DRC11, DSEL, DSG1, DSG2, DSG4, DUT, DYNC1LI2, DYNLRB2, DZIP1, EBF1, EDRF1, EEF2K, EFHC1, EGFL7, EIF4B, EIF4G2, EMC1, EMP2, ENDOU, ENKUR, ENO1, ENPP4, EOLA1, EOLA2, EPB41L4A, EPHA4, EPM2A, EPN2, EPS15, ERC2, ERCC6L2, EXD2, EYA2, EYA4, FAM111A, FAM13A, FAM174B, FAM184B, FAR2, FBXL16, FBXO30, FCGR1A, FGF13, FGF14, FHL1, FKBP4, FLVCR2, FMC1-LUC7L2, FOXK2, FOXN3, FOXO6, FRMD3, FRMD4A, FSD2, FTO, FZD10, FZD6, GABPB1, GATA2, GCOM1, GLIS2, GLRX5, GNG5, GOPC, GOSR2, GPC5, GPM6A, GPRC5D, GRIN3B, GRK3, GRM3, GRM6, GRTP1, H2AZ1, H2AZ2, H2BC18, HAS2, HAUS2, HEATR1, HEBP1, HES6, HEXIM2, HHIP, HLA-A, HMGN3, HOXA3, HOXA4, HOXB6, HOXD3, HS2ST1, HSFY1, HSFY2, HSPBP1, HYI, ID2, IDI1, IDS, IFNGR2, IL1R1, IL2RA, INPP5A, INTS6, IQSEC3, IRAG2, ISL1, ITFG2, ITGA1, ITGA3, ITLN2, ITPRID2, ITPRIPL2, ITSN2, JAM2, JPT1, KBTBD7, KCNC4, KCNE3, KCNIP2, KCNJ8, KCNMB3, KCNQ1, KHDRBS2, KIAA1614, KIF26B, KMT2A, KMT2E, KRT23, KRT39, LAMA1, LANCL1, LAP3, LARP6, LEO1, LGALS8, LGR4, LHFPL6, LHX4, LIMS1, LIMS3, LIN37, LIPA, LMNTD2, LPP, LRBA, LRP11, LRP2BP, LRRC37A3, LRRC8C, LSG1, LSM5, LSS, LUC7L2, LY86, LYPD1, MAGI1, MAGI2, MALRD1, MAN1B1, MAN2C1, MAPKAPK5, MBTPS1, MCM3AP, MCMDC2, MDGA1, MEAF6, MED14, MED4, MEIS1, MEIS2, MIA2, MICALL2, MINDY2, MLLT6, MMADHC, MOBP, MON2, MPC1, MPDZ, MRGPRF, MROH7, MRPS30, MRTFB, MSL1, MSR1, MSRB3, MTERF4, MTRF1, MUC20, MYCBP2, MYO16, MYO1H, MYO3B, N4BP2L2, NCAPD2, NCBP1, NDST1, NECAB1, NEIL1, NEXN, NFIA, NINJ2, NIPA1, NIPBL, NLRP14, NOP14, NPNT, NR2E3, NSD3, NT5C3A, OGFOD3, OGFR, OGFRL1, OR2A1, OR2A42, OR2A7, OSBPL1A, OSGEPL1, P2RX6, PAPLN, PAPOLA, PAQR5, PARD3, PAXBP1, PDCD6IP, PDCL, PDE4DIP, PDE5A, PDE7B, PDLIM5, PEAK1, PEF1, PER2, PFN2, PGM2L1, PGM5, PHACTR2, PHF14, PHKA2, PIEZO1, PINK1, PKN2, PLEKHG3, POLD4, POPDC3, PPM1F, PPP2R2D, PPP4R1, PRAC1, PRKACB, PRKAG2, PRKAG3, PRKD1, PRKG1, PRSS21, PRSS23, PSMD14, PSMF1, PTDSS2, PTGFR, PTPN23, PTPRD, PTPRM, PTPRN2, QDPR, QTMAN, RAB11B, RAB11FIP2, RAB3C, RAB40A, RAB40AL, RABL2B, RAET1E, RAET1G, RAPGEF3, RARA, RASAL2, RASGRF2, RASSF8, RB1, RBMS3, RBMXL2, RGMB, RHOBTB2, RIC1, RNF139, RNF207, RNF4, RPH3AL, RPL23A, RPL26L1, RPS2, RSRC2, RUFY1, RUSF1, RXFP1, SACS, SAPCD1, SAT1, SCIMP, SCUBE1, SDK1, SEC14L4, SEMA3B, SEMA5A, SENP8, SERAC1, SH3GL3, SH3RF3, SHF, SHPRH, SIN3A, SKA2, SLC14A2, SLC19A3, SLC22A5, SLC24A5, SLC25A24, SLC25A28, SLC3A2, SLC46A1, SLC9A3, SMAD5, SMARCAL1, SMCHD1, SMG1, SNCAIP, SNED1, SNRK, SNRPD1, SNTG2, SNX10, SNX20, SOX12, SOX2, SOX21, SPECC1, SPOPL, SPRYD7, SPTBN1, SRGAP3, ST3GAL3, ST7, STAB2, STAG2, STK24, STN1, STX6, STXBP5, SUN2, SYNE1, SYT1, SZT2, TATDN1, TBX5, TCF21, TCF7L2, TCTN2, TENM2, TES, TESC, TFB1M, TFIP11, THAP7, THBS3, THBS4, THSD7A, THY1, TIAM2, TICAM2, TIPARP, TJP1, TMC7, TMED7, TMED7-TICAM2, TMEM123, TMEM233, TMEM252, TMEM260, TMEM263, TMEM44, TMEM50B, TMEM64, TMEM67, TMEM98, TNFSF18, TNRC18, TNS2, TOM1L1, TPM1, TRAF3IP2, TRAF7, TRHDE, TRIM37, TRIM52, TRIM7, TRPM7, TTC36, TTN, TUBA4A, U2SURP, UBA5, UBE2E1, UBR4, UBTF, UGCG, USP17L3, USP17L8, UTY, VCL, VLDLR, VPS13B, VPS33B, VPS37B, VWA8, WASL, WDR24, WDR86, WWC2, WWOX, XBP1, ZEB1, ZNF213, ZNF232, ZNF280D, ZNF283, ZNF474, ZNF480, ZNF516, ZNF566, ZNF582, ZNF610, ZNF790, ZSCAN2, ZYX
Column: 41419_2021_4304_MOESM7_ESM.xls-down_Cancer_vs_PreC-Unnamed_18
Caption: between 3 pairs of LUAD tissues in stage I and corresponding adjacent normal tissues. **1**  Supplementary Table 1

Paper: PMC8548314
